Paper: PMC7060963
Gene lists read by software from the paper's tables and supplementary files (Rummagene). Names were converted to human gene symbols, whatever the organism studied; row order is not kept.

Column: 395_2020_784_MOESM7_ESM.xlsx-Blatt1-ensembl_gene_id; 395_2020_784_MOESM7_ESM.xlsx-Blatt1-external_gene_name
Caption: Supplementary file13 (XLSX 31 kb)
Genes (37): CACNB4, CALM1, MYH7, SCN7A, RAPGEF3, MYH6, SCN5A, CACNG4, CREB3L3, MAPK11, PPP2R1B, RYR2, CACNA1S, CACNA2D3, TPM4, AGTR1, ADCY3, TPM3, PLCB1, ATP1A2, ADRB1, CREB3L2, ADCY7, CAMK2G, KCNE1, CAMK2A, CREB3L1, PPP2R2B, SCN4B, CACNB3, PRKCA, GNAI2, PIK3R6, ADCY2, ADRA1B, AKT3, CACNB2

Column: 395_2020_784_MOESM3_ESM.xlsx-Decreasing_to_HF-Gene_ID
Caption: Supplementary file9 (XLSX 656 kb)
Genes (12): FOXO6, ADAMTS3, PGCKA1, IMPA2, SPTA1, ACOT1, CRHR2, PTCHD3, CCL11, AQP4, CLCN1, GPR37L1

Column: 395_2020_784_MOESM3_ESM.xlsx-Increasing_to_HF-Gene_ID
Caption: Supplementary file9 (XLSX 656 kb)
Genes (63): KRT18, NR4A1, TBX15, SHC4, FMOD, COL4A3, ADAMTS4, CKMT1B, FGF6, GPNMB, FOS, ADAMTS20, DIO2, EDN3, MYBL1, GRK5, NDRG4, SV2B, KIF1A, SLC13A4, FAM180A, CHODL, COL4A4, COMP, SOX8, CLDN23, KCTD16, GRIP1, MGAT5B, KLRG2, STX11, CILP2, CRISPLD1, AQP8, ZNF185, ST14, SYNDIG1, KCNJ6, WNT2, SLC1A2, POU3F1, ANKRD45, GSDMA, DRD1, TMEM63C, SLC1A1, LAMC3, TMEM130, PTHLH, ITIH2, NPPA, CDA, MLPH, GDF15, ENAH, ROPN1L, SYT13, C11orf96, COL22A1, BTG2, FOXS1, GADD45G, VGLL2

Column: 395_2020_784_MOESM3_ESM.xlsx-UP_CH_HF-Gene_ID
Caption: Supplementary file9 (XLSX 656 kb)
Genes (114): TGFB2, ZNF853, SLC2A13, SERPINB1, RAB27B, RND1, NCAM1, CNKSR1, VCAN, RFLNA, CILP, MTHFD2, TSPAN17, MEOX1, TWIST1, CATSPER4, CERKL, CCN1, NRIP3, AZIN2, DRP2, PANX1, SRPX, SHISA3, ST8SIA2, CAPG, TRPM6, LRRN2, PRRX2, OTULIN, ASPHD2, CCDC68, INHBA, ATP6V0A4, FBXL2, ARHGDIG, ENDOD1, SCX, RASD1, PFKP, HOXD8, CDH11, VWA5A, PCSK1, MAP6, PIEZO2, ITGA11, PRSS12, TGFB3, SCN1B, AHNAK2, SCAND3, CALHM5, THBS4, RGS11, GPX3, MMEL1, UCK2, CHI3L1, TMEM200A, KCNK2, HEBP2, SEMA3D, PHLDA3, GABRB3, METTL27, RTN4, LIF, MGP, FZD1, FAM167A, CD44, GRIA3, NKD2, INSC, CXCR6, PLCXD2, CLBA1, SLC41A2, ECRG4, CCN2, SRGAP3, SYNPO2L, CCDC136, RUNX2, FGFR2, NGFR, PPM1E, SPHK1, KRT80, SCML4, BEGAIN, PLCG2, SDK2, MYLK2, STC1, CKAP4, ITGBL1, TTC9, SH3PXD2B, DUSP26, APOLD1, NUPR1, DKK3, ILDR2, PI16, GASK1B, CYSLTR1, NLRC3, COL8A2, FHL1, AKIP1, DCLK3, RDH12

Column: 395_2020_784_MOESM3_ESM.xlsx-Decreasing_to_CH-Gene_ID
Caption: Supplementary file9 (XLSX 656 kb)
Genes (32): HOPX, EFNB3, PPL, CFAP43, PENK, CYP2B6, ANGPTL3, SFRP5, RETNLB, PPARA, CCL24, GABRG3, INMT, MKRN2OS, PPP1R3B, GCAT, SLC22A1, GSTA2, MMP9, CES1, PPP2R2C, ACSS3, KCNV2, SLC25A34, CHRNA2, ENPP2, NTMT2, CRYBB1, PBLD, CTLA4, VWC2, POLN

Column: 395_2020_784_MOESM3_ESM.xlsx-Down_CH_HF-Gene_ID
Caption: Supplementary file9 (XLSX 656 kb)
Genes (71): LRRC4B, DGLUCY, GPR22, RPL3L, ADCY8, DGAT2, HSBP1L1, PFKFB1, DCAF12L2, FITM1, GSTK1, C1QTNF4, SLC2A12, GPT, SBK3, IL15, TTLL1, SORD, ACSM5, CELSR3, TMEM82, WNK2, CPEB3, EFEMP1, KCNJ5, EPB41L4B, FKBP4, SCN4A, KLHL33, COL6A6, PPIL1, DECR1, SPATA20, SLC27A1, RET, KCNJ3, ANGPT1, SELENBP1, HCN4, PPM1K, PLA2G4E, ECH1, ACAA2, SLC22A3, PLA2G5, NPC1, PHKG1, HMGCS2, LGALS4, SLC36A2, C7orf57, GNMT, AVPR1A, HELT, WHRN, RTN4R, HNMT, INKA2, TG, SHISA6, PLXNB1, LRRC10B, TMEM52, ADRA1B, SBK2, PPIP5K2, YBX2, C14orf180, ECI1, DHRS7C, CPN2

Column: 395_2020_784_MOESM3_ESM.xlsx-Increasing_to_CH-Gene_ID
Caption: Supplementary file9 (XLSX 656 kb)
Genes (194): ACAN, SPARC, CFI, LGALS3, MGAM, MFAP2, FSTL1, MYOF, MEGF10, ACTN1, FN1, COL24A1, RUNX1, LTBP2, PTK7, MMS22L, PCOLCE, BUB1, COL3A1, FBN1, DOK5, CLDN15, WNT5B, COL16A1, MTFR2, PRND, TNFAIP6, TNC, COL6A1, SFRP2, MFAP4, SKA1, COL11A1, CGREF1, MMP23B, SEC14L2, SLC1A3, COL4A2, CDH3, SSC5D, SLC27A6, GPR173, NPNT, COL12A1, CDCA5, PTN, FIBIN, DCLK1, SLC16A3, PTK2B, SERPINB9, MYBL2, FANCD2, RGS18, ANO3, MFAP5, GPSM2, ANKRD2, S100A4, GRIA1, KLHL29, SELE, DPEP2, P4HA3, TMEM176A, FLRT2, NEK2, GAREM2, TYMS, TENT5B, TRAF3IP3, CD109, SRPX2, CLEC11A, PAMR1, ITGB3, SERINC2, LOXL4, HMGN3, EMILIN1, SPP1, CHAC1, RTKN2, TGIF1, TMEM119, COL6A2, GAS2L3, IQGAP3, KIF11, ANXA8, OTOA, SERPINE2, DIAPH3, CH25H, SLITRK4, CAPN6, ENPP1, CSF2RB, PTGIS, BGN, ACP5, PI15, FAM167B, COL4A1, ZWILCH, TNFRSF11B, CCNF, E2F2, S100A9, CST6, ETV4, MT1X, STAR, CHSY3, BUB1B, NMRK2, CENPI, MUC15, CTHRC1, COL15A1, CELF5, DUSP14, SUSD3, FGR, PSRC1, PARPBP, PIF1, DDIAS, PCLAF, IL36R, GALNS, HAVCR2, SOX9, PDGFRL, MASTL, TMEM45A, POSTN, LXN, HHIPL1, SCUBE3, ANKLE1, COL8A1, PYCR1, COL9A2, ADAMTS2, KIFC1, TRPC6, MXD3, NGEF, LOXL2, TIMP1, DIRAS2, GDF6, ALDH1A3, CERCAM, ANGPTL4, CENPM, IGF1, CHAF1A, ANXA1, KIF2C, FSCN1, SKA3, SELP, CTSK, COL1A2, COL18A1, PAK3, BCAS1, NXPE4, COL5A1, SLCO2A1, ADAM12, ITGA2, C1QTNF6, NANOS1, RASSF7, GPR176, COL14A1, COL5A2, MRC2, COL1A1, NUF2, PDPN, FBLN2, AEBP1, CHEK1, EXO1, FREM1, RAD54B, LOX, CEMIP, ANLN, ELN

Column: 395_2020_784_MOESM3_ESM.xlsx-HF_DOWN-Gene_ID
Caption: Supplementary file9 (XLSX 656 kb)
Genes (11): PER2, RTL3, WNK4, HLF, LRRC3, GNA14, ADAMTS7, ESRP2, NR1D2, TEF, SV2A

Column: 395_2020_784_MOESM3_ESM.xlsx-CH_DOWN-Gene_ID
Caption: Supplementary file9 (XLSX 656 kb)
Genes (16): NAP1L5, GPRASP2, LSAMP, LRRC69, WIF1, SCGB1C1, GNB3, THRSP, HSPH1, PDE11A, CACNA1S, MYOC, H1-3, CXCL14, LCOR, HSPA1B

Column: 395_2020_784_MOESM2_ESM.xlsx-Decreasing_to_HF-Gene_ID
Caption: Supplementary file8 (XLSX 388 kb)
Genes (43): MUC20, AQP4, LMO1, STXBP6, GABBR2, RELN, CORIN, SERPINA5, ANKRD18A, CFD, POMZP3, MLXIPL, ADAMTS15, COL6A6, PIM1, ADAM11, PTGDS, HIPK4, DHRS7C, SUSD4, CLMB, RET, C19orf33, MS4A14, SYCE1L, MT3, CFAP77, GPAT2, CEL, STAT4, ANGPTL4, ETNPPL, TUBA3E, ADAMTS7, TUBA3D, MARCHF11, CARMIL2, CST7, CPNE4, LMTK1, PMP2, ID1, DLK1

Column: 395_2020_784_MOESM2_ESM.xlsx-Increasing_to_HF-Gene_ID; 395_2020_784_MOESM2_ESM.xlsx-Normalized_counts-gene_name
Caption: Supplementary file8 (XLSX 388 kb)
Genes (87): IGSF1, THBS4, ECRG4, ATP1B4, IL17D, CDC50B, FMN1, PLA2G4A, COL10A1, SULF1, DRC11, CA3, ACKR4, ANGPTL5, COL14A1, OMD, COMP, TPM3, ITGBL1, PALM3, CHRDL1, PODN, FAP, UNC80, FMOD, CCDC89, CUX2, PRELP, TGFB2, CHD5, RTL3, SYTL5, SLC1A7, CCDC63, SCRG1, SERTAD4, SCG2, IGFBP5, NPPA, SFRP4, CDH11, GDF6, LUM, CRISPLD1, PENK, CTSK, NPPB, ASPN, LYZ, ABI3BP, PODNL1, POSTN, GDF10, FAT3, GLIS1, NPNT, SALL1, EDARADD, TMEM45A, APCDD1L, DCN, SLC4A8, CYP26B1, SEZ6L, TFF3, LTBP2, SERPINE2, MAMDC2, CFH, PTPRT, PRUNE2, MFAP5, CTHRC1, SYT12, CCDC80, ESM1, PPP2R2B, KIF1A, NGEF, PRSS35, PKP1, C14orf132, SCARA5, FRZB, PTGIS, PTPRR, F2R

Column: 395_2020_784_MOESM2_ESM.xlsx-Up_CH_HF-Gene_ID
Caption: Supplementary file8 (XLSX 388 kb)
Genes (541): SLC31A2, RAB43, SMIM14, MMGT1, NUP62CL, SESN3, STAG1, MYH10, GPR34, LRRC14B, BCOR, NXPH3, SSPN, CPLANE2, MYCN, COL8A2, BECN1, RALBP1, MAFK, ALKAL2, ATXN1L, PAIP1, CPED1, TMEM192, BCKDHA, BCL2L2, EIF3A, PNMA2, MCM2, CFAP263, PHACTR1, RORA, RAB23, PCSK5, CLSTN2, PMS2, HPGD, CASS4, XG, PHF7, INPP4B, SLC9D1, LEPR, ZFP91, LACC1, TXNDC5, TUFT1, GSTCD, SEMA3D, FECH, RUNDC3A, LRRC57, PDZD8, ACBD5, SELENOP, F2RL2, ARHGAP42, RDX, ATL1, DGKI, TNS3, HBP1, PRLR, GLRB, CPEB1, URB1, RECK, SARM1, TTC33, MROH1, LRTM3, ENAH, H2AC15, HMGN2, YIPF5, IARS1, PROS1, WIPI1, RGS7BP, KIDINS220, ZNF619, HEG1, DCK, RRAS2, M6PR, ERV3-1, NRP2, KIFC1, SLC12A6, IPO11, COL3A1, HNRNPLL, ST8SIA2, PTPN21, PIK3R1, DDAH1, COLGALT2, SHROOM3, CALU, SLC25A15, RBL2, SCN2B, GPR63, SH3D19, PPM1K, SMG8, FAN1, HSPA8, EDNRA, KCNA6, LDB1, NPR3, PCDHGB1, MDFIC, PCDHGA2, QNG1, LBH, FBXW11, YPEL1, ADAMTSL3, TXNRD1, GTF2I, PTCH1, ZNF629, ZNF106, TNPO3, ARFGEF3, TYRP1, NAP1L3, DNAJC14, COPS4, SBK3, TRIQK, PRKAB2, AJUBA, ANKRD1, ILK, MALL, BSN, PCSK6, CYP11A1, XPO4, AKTIP, INTS2, ACADM, PPFIA4, CYRIA, FKBP9, TTC9, GCC2, KCNE3, MYL1, IQANK1, PID1, TACR2, ECM2, CYBRD1, ATP1A2, PJA1, KPNA3, NT5C1A, KCNT2, EMILIN3, TGOLN2, THSD4, POFUT4, SH3BP5, IFIT2, ZNF28, GLYR1, HMGN4, ADCY7, SRXN1, KBTBD4, AZI2, ABCG2, TM7SF3, MMP24, APAF1, ABRAXAS1, VSTM4, ITGB1, PCNX4, RRM1, EVI2B, PGAM1, BUB1, RNF123, LNX2, SNX6, PDE4DIP, IPPK, CLIP4, NBPF3, LRRN2, SEPTIN10, MINDY1, GPR22, MTMR6, KCTD18, RCN2, NEDD1, CHST6, CNTN4, BRCC3, MUSK, ARHGEF9, BTBD8, PGK1, USP53, PIK3CG, P3H2, DARS2, GTF2H3, HSPA2, SMAD1, IDH3A, ALDH1L2, FZD1, CCDC141, DIXDC1, DSC1, NOMO3, PGBD4, KIF13A, SALL2, RTL6, TMPPE, DYNC1I1, FBXL18, NAAA, AZIN1, KLHL13, ARHGEF6, DSEL, SNX18, GASK1B, ARNT2, PIK3CA, EFR3B, MAP4, EPHA7, PCDH12, PTGER3, PCCB, ZDBF2, CYS1, PCDHGB7, SLITRK4, SFRP2, TRUB1, SORT1, ERC1, KLF13, SLC16A9, ZNF486, MAOA, EIF3C, SYT11, GADD45A, ASPNAT, SDHC, TENM2, KLHL38, DMD, USP22, FBXL14, HEPH, EVC, LEFTY2, PLPP3, MPP7, PDIA6, ANGPTL1, C10orf71, ASB18, ZNF844, ERAP1, RASL11B, SACK1D, SYNPO2, ANLN, ITGAV, SERINC1, FILIP1L, LAMA2, DNAJC6, SRBD1, BNIP3, ASAH1, CITED2, USP46, BPNT1, ROCK1, MOXD1, ANKS1B, MYEF2, NOMO2, WASHC5, RUNX2, PPP1R16B, EXOC6B, TXNDC16, KLHL24, GNL3L, MTM1, PLCE1, MAP3K5, ZNG1B, GPC6, FGF1, OSGIN2, OXCT1, LRP4, HLF, OXR1, CCNDBP1, HRH2, CRIM1, SCRN3, CRADD, FNDC1, IMPACT, RECQL, MR1, SDC2, KATNIP, CYSLTR2, CCNA1, TSPAN5, ITIH5, ACBD3, FCF1, NCR3LG1, HSPG2, SLC35G1, GPR27, TRAM1, CSDE1, SKIC3, ACVR1, AP5B1, MME, CRPPA, CDK4, PGR, CCNG2, TSSK4, NATD1, SMARCC2, B3GALNT2, FAM13C, NDNF, PTPN14, MAPRE2, RBM43, GBE1, DOK5, GNG10, ZNF843, GPR137C, PTPRJ, WASF3, SMAD7, KIF20B, SLC16A8, DR1, FEM1A, UCHL1, PRKAR1A, BCL9L, APC2, TFDP2, SLK, EDA2R, GOLGA4, CAVIN4, SPN, SETD7, GINS4, FRRS1, ARMH4, ZNF70, SLC40A1, KLHL20, FGL2, FAT4, AVPR1A, FITM2, LMOD2, AFF3, FBXO32, PNPO, CTNNA3, PTPN11, EPHA3, OSBPL1A, RASSF10, PLEKHB2, NEK7, TDRD9, CENPK, ZEB2, ASB16, TASP1, HSD11B1, LCA5, MAD2L1, EEF1A1, SPINK1, AMOTL1, SLC2A12, TMEM252, ADAM9, SCRN1, ANTXR2, MID2, POLH, C1D, BRD3, COL8A1, GAB2, PRMT5, DCPH1, LIPA, MFN2, FAXDC2, MIS18BP1, ANXA9, MAML3, CAPZA2, EML6, PLA2R1, KIF2A, WDR47, MTURN, STAT1, PYROXD1, DHFR2, RGL1, SLC30A1, ENC1, CACNA2D1, SGTB, ALDH6A1, NDC80, TP63, DDX60, MGAT2, CDC40, GATM, LIPH, ANOS1, ALDH1B1, MMADHC, PTCD2, GFM2, UBE2Q2, PIP5K1B, EPB41L4A, SMARCA2, KDM1B, TTLL7, GABRB1, RTN4, GSE1, TCEANC2, ZNF501, NEK4, SNCA, ERC2, KRABD2, EHBP1L1, COMMD8, MLLT1, XIRP2, WDHD1, CRACD, CYB5R4, VGLL4, CLIC5, MYL12A, ACO2, RELL1, STEEP1, ITPRIPL2, BEND6, CALCRL, GPRASP2, TCP11L1, ECT2L, NFATC3, JAK2, DLG5, RAD21, SMOC2, CSNK1A1, NMNAT2, SVEP1, AJAP1, GTF2A1, PCDHB3, ITFG1, ZNF678, ANKRD34C, KRT222, PEX3, CIP2A, PKP2, UBE3C, CCND1, SCAPER, KANK1, REST, TMEM185A, PDPR, HAPLN1, DNAAF3, ZFP64, THTPA, VPS41, CMKLR2, INCENP, NOTCH2, SP2, DCTN1, TXLNB, CAT, AHNAK, SLC25A5, FBXO38, KCNE1, SYNPO, SVIL, LTBP1, YPEL2, PRDM11, UTS2R, SCO1, RCC1L, YWHAQ

Column: 395_2020_784_MOESM2_ESM.xlsx-Only_C-Ensembl_ID; 395_2020_784_MOESM2_ESM.xlsx-Only_C-Gene_ID
Caption: Supplementary file8 (XLSX 388 kb)
Genes (11): CHI3L1, ELANE, CCL19, MT1A, CLEC4G, MYO1H, TNFSF14, TSPEAR, CXCL1, IL6, EDN2

Column: 395_2020_784_MOESM2_ESM.xlsx-Decreasing_to_CH-Gene_ID
Caption: Supplementary file8 (XLSX 388 kb)
Genes (71): HOXB3, EMP3, ADORA3, SOCS3, TMT1B, PRIMA1, NBL1, RIN1, JUNB, NFATC4, ROM1, CDCA2, CPNE5, VANGL2, TTYH1, FAM167B, JAK3, WFDC1, ATP6V1B1, EPHA1, STAP2, AZGP1, RAB3IL1, NECAB2, GNA15, MMP19, TIMP1, FAM43B, RBM47, SH3BGRL3, FST, SLC17A9, HRCT1, CD163L1, CHRD, PTGIR, SMN2, CEBPD, SERPINA3, MT1X, HP, APOC1, GGT5, HK3, CH25H, C3, APOD, DUSP2, RAMP1, REC114, ARL4D, KLKB1, SFRP5, RARRES1, NCF4, CD209, CACNA2D3, WAS, MUC1, ZDHHC11, CDH4, CXCL2, PRSS50, CHRDL2, CXCL10, STMN3, BMP7, POMC, SLC1A5, SPI1, IGFBP4

Column: 395_2020_784_MOESM2_ESM.xlsx-Down_CH_HF-Gene_ID
Caption: Supplementary file8 (XLSX 388 kb)
Genes (516): LGALS1, CFB, SERPINA1, TMA7, KLF16, NFXL1, SMTNL2, RPL35, ACSBG1, CMTM7, CDH24, COPE, PTH1R, NME1, DDTL, NRGN, CPNE8, UQCRB, NDUFB10, MICOS13, C12orf57, S100A4, AHRR, RASGRP2, AGER, CRACR2B, SELE, MRPS26, CPXM1, NDUFS5, BDKRB2, SELENBP1, EIF4EBP1, CTU1, KRTCAP2, NECTIN2, AURKAIP1, NCBP3, PTOV1, POU2F2, ECH1, HSD11B1L, BIRC3, MT1F, NDUFA2, RPP21, TNNI3K, APOBEC2, GAMT, ZNF688, MPP3, ETS2, CXCL3, HLA-DMA, NPIPB5, MIEN1, B4GALNT4, GNMT, IL15RA, TMEM216, COX6B1, ABHD14A, CYBA, FOSL2, TBX6, PTPN7, FAM107A, RGS16, DPM3, NR4A3, MYC, LCN6, ETFB, NDUFAF8, NDUFB9, PAFAH1B3, ATP6V1F, RPS19, COX4I1, PTPN6, ZNF709, CHCHD10, PHLDA2, ADCK1, FAM20C, THOC1, C2CD4C, MRPL41, UQCC5, IRF7, HIGD2A, SNRNP35, MPDU1, WNT6, RAPGEFL1, UBL5, SGF29, COXFA4L2, RPL37A, SCAND1, C19orf18, RPS11, GNRH1, CD300E, YJU2B, SEC61B, RPLP2, BAIAP2L1, TST, TMEM40, NDUFA11, PQBP1, COX6C, FAM110D, MRPL27, CDK2AP2, HES6, PSMB3, COX17, MTLN, TGFBR3L, ATF4, PPP1R1A, SGK1, TNFAIP2, COX4I2, SDHAF2, CCDC28B, P2RY11, NPIPB3, GYPC, MRPS21, NUDT8, PFDN2, ENKD1, ZNF692, CREB3L1, PCDHB15, ELOVL2, NPDC1, ANKRD9, ZNF358, SERGEF, DHRS7B, MAP2K2, PPP1R14B, ATP5PD, CEACAM19, PTX3, FCN1, COX6A2, UQCRQ, POLR2J, SNCG, NDUFA13, GCAT, CACNB2, PAXX, LPCAT4, NDUFB11, F5, RAMP3, RPL27A, NKD2, SLC25A28, RPL24, MT1M, NFKBIA, VMP1, METTL26, COX7A1, POLR2F, REEP2, SPNS2, MISFA, CHADL, NAA10, SEMA4B, CA14, S100A3, RPL14, MT-ND3, MZT2B, PZP, RPL36, ARHGEF16, ATP5MC1, FGF12, TRPT1, ALKBH2, MTHFR, GPIHBP1, FGR, TUBB4B, PPAN, C3orf62, DYNLT5, DGAT1, CIAO2B, KCNK7, FAM89B, KIF22, PRDX5, CISH, RPL39, PET100, TNNI3, CORO7, GALK1, S100B, PLAU, HMBOX1, SLA, AUP1, PRELID2, ATP5MJ, PLAAT4, TMEM160, RPS21, RPL12, GARIN5A, PSME2, RPS8, PGGHG, TVP23A, NDUFB8, ATAD3C, LRRC75B, TMEM74B, SAMD10, MRPS15, PFDN6, RHOU, SMCO4, PKDCC, DRAP1, ISYNA1, NAA60, GADD45G, POLR2I, LSM7, TOGARAM2, SLC75A1, FITM1, CFI, GEMIN7, SLC25A39, SLITRK2, TUBB, PPP2R3B, RFX2, ABCC5, IL20RA, ATP5F1E, METTL1, HLA-F, MT-CYB, KCNIP2, GPR4, KPTN, TRMT1, TMC4, INAFM2, NDUFS8, RPS16, NT5M, IFITM2, CSNK2B, APOLD1, ADRB1, ADAMTS9, TCF15, JUND, LUC7L, PPFIA3, SLIRP, PPP1R16A, ATP5F1D, HAUS7, ATP5ME, MAP3K14, GPS2, RPS28, MRPL14, MIER2, RPL29, EDF1, VSIG2, RNASEH2C, GSTP1, UQCR10, ANKS3, PATL2, TSPO, MT2A, LILRA6, NDUFAF3, TMEM81, SBNO2, IL15, GSDMD, REP15, PTRH2, USE1, NME3, SLC36A2, ITPKC, C17orf67, SHARPIN, NXT1, ATP5MF, PPP1R14A, NDUFA1, HVCN1, KIFC2, ANKRD54, RHOD, C11orf96, FAM193B, SIGIRR, RNF122, RPL9, COX5B, ENTPD2, RFX8, SH3RF2, SCO2, DRC12, MAGIX, TMUB1, DDX56, CCDC12, TNFRSF8, BGLAP, MESP1, GPT, ATAD3B, APRT, TSNAXIP1, CDH26, RAPGEF3, AGAP6, REX1BD, SIGLEC9, LYG1, C19orf47, LILRB1, SLCO4A1, PSMB6, GFPT2, TMEM205, SHFL, SLC39A3, CCNQ, ZNF703, CARD16, ABCA7, PUS1, RPLP1, H1-2, TCEA3, HSPB1, NDUFB7, SNRPD2, PNMT, ZNF593, GFRA3, PLEKHA7, HMOX2, CLASRP, PEBP4, CCDC81, RPL38, TRMT112, EXOSC4, KIF25, RBP1, CCDC183, LILRB2, RHBDL3, NHERF2, PFDN5, BCL3, FGFR4, MYL3, ADIRF, RPS3A, HILPDA, CCDC167, MT-CO2, SLA2, RPL18, BEAN1, ELOB, FCER1G, RPL22L1, POLR1H, ISG15, RPS15, COX5A, DUS1L, STEAP4, PMF1, SSBP4, TBX1, CCL11, SLC6A16, HDHD3, SNRPF, TYMP, RRAD, LRRC73, SERF2, NDUFB1, NDUFS6, LAMTOR2, ADCY4, CRYGS, TNIP2, FAU, ATP5MC2, STXBP2, HSPB2, MT1E, C1QL1, NTHL1, RPL34, CIMAP1B, ASPSCR1, ADM5, TNFSF13B, NDUFA7, CD74, SNX22, ANO9, TSC22D1, RGMA, NOD1, RTL8A, CHL1, RBM6, AAMDC, TESC, COX7B, MRPL52, CTSC, CHRNA10, PHPT1, ZGRF1, MTERF3, SOCS1, BATF3, TF, RASL11A, TRIB3, ASIC3, FAAH, ADRA2C, BCL6, MT-CO3, RPL8, SPACA6, MLF1, EML3, SELENOW, PTPRCAP, ATF3, FCN3, SPRN, PEDS1, HSD17B3, RPL28, RANGRF, CBARP, COMTD1, FIBCD1, ECI1, BLOC1S1, MIIP, KAT2A, MRPL55, G0S2, S100A10, HSBP1L1, C8G, ROMO1, CCDC88B, CYP2E1, RASL10A, SELENOK, PSENEN, LDLR, RPS20, KCNK3, MRPL23, MAP3K6, SSNA1, GADD45GIP1, NDUFA3, MRPL12, SH2D3C, SOX10, IFITM1, TOMM40, TLE6, EMC9, ZNF524, CLIC3, HCFC1R1, RPL13, FAM178B, UQCC2, SOX11, RARRES2, MGMT, C19orf53

Column: 395_2020_784_MOESM2_ESM.xlsx-Increasing_to_CH-Gene_ID
Caption: Supplementary file8 (XLSX 388 kb)
Genes (72): DIO2, ZNF770, RNF169, LNPEP, ZNF699, CENPA, ROR1, TRIM72, FHIP1A, DLGAP1, ERN1, MAP3K7CL, MCF2, SHPRH, ZNF264, DOK6, KIAA1549L, RAD54L2, NIBAN1, PARM1, ACSL1, USP37, NNAT, FAM47E-STBD1, CPN2, SMCR8, APOOL, APOL6, PLEKHM3, EDIL3, TBX20, ASXL2, POMK, DSG1, NHLRC2, ACE2, LMTK2, ZNF281, PALM2AKAP2, GRAMD1C, SLC35E2B, ZNF322, GNB4, SLC9A3, KLF11, MXRA5, TUB, TCP11L2, RPP14, MTX3, NAP1L2, ATP11A, GJC1, VGLL2, CYP2D6, GDF7, IRF6, L2HGDH, MKRN2OS, TMEM139, SLX4IP, MACF1, MYLK3, TNMD, ASB14, CCDC54, IHO1, MIGA1, CCDC85A, CFAP126, FTCDNL1, KIAA0825

Column: 395_2020_784_MOESM2_ESM.xlsx-Normalized_counts-ensemblID
Caption: Supplementary file8 (XLSX 388 kb)
Genes (86): PKP1, OMD, PPP2R2B, TMEM45A, ATP1B4, PRSS35, C14orf132, IL17D, SYTL5, ASPN, DCN, ACKR4, PALM3, CCDC89, PENK, CFH, LTBP2, SCRG1, CYP26B1, APCDD1L, POSTN, PODNL1, PTPRR, SCG2, ESM1, SEZ6L, CCDC80, SLC1A7, CTHRC1, MFAP5, ITGBL1, FAP, ANGPTL5, SLC4A8, EDARADD, TFF3, FAT3, FMN1, TPM3, LUM, PODN, CTSK, FMOD, CHD5, COL14A1, IGSF1, CDC50B, GDF6, COMP, MAMDC2, SALL1, SERTAD4, NPNT, PRUNE2, FRZB, CHRDL1, GLIS1, SCARA5, COL10A1, NPPB, DRC11, ABI3BP, PRELP, CDH11, PLA2G4A, KIF1A, NGEF, CUX2, SERPINE2, ECRG4, THBS4, F2R, LYZ, RTL3, SFRP4, IGFBP5, CA3, SULF1, CCDC63, NPPA, PTPRT, CRISPLD1, PTGIS, SYT12, UNC80, TGFB2

Column: 395_2020_784_MOESM2_ESM.xlsx-C_vs_tHF-ensemblID
Caption: Supplementary file8 (XLSX 388 kb)
Genes (806): PGGHG, ACBD6, CLASRP, FSIP1, FOXO3, ACE, INPP5E, PDGFRA, MAPRE2, CD69, TYRP1, HNMT, ETNPPL, COX6A2, SESN3, CITED2, TXNDC5, ZNF699, HSF4, FNDC3B, GRAP2, RELL1, AZI2, TCN2, DSEL, SERINC1, MATN3, EVC2, HLX, KLKB1, FNBP4, INSRR, DDX60, BNIPL, RND3, CPT2, VAMP7, ETV6, POSTN, GPX8, HMBOX1, NTHL1, PROS1, SLC4A7, OMD, DUSP16, ALKAL2, KIFAP3, TUBA3C, CCDC28B, VGLL3, CCBE1, SRGN, DOCK6, FMN1, KRABD1, TLL2, PRLR, RNF207, RAP2A, IGSF10, FTH1, SMOC2, HNRNPR, ARL6IP1, BCHE, TIMP3, UMAD1, WARS2, ODC1, CHRD, RAD51AP1, MAB21L1, L2HGDH, CYB5R4, VPS9D1, TDRD9, BCL2, NPTX2, KCNB1, EPB41L3, SSUH2, DDTL, HMGN4, PDIA6, SLU7, MYOT, MUC20, P3H2, SGSM1, STK17B, SSPN, BUB1, NPPA, WNK3, SCO1, GAS1, SVEP1, DDR2, C6orf136, CRIM1, CHAC1, MFAP5, YJEFN3, TMEM132C, RAB5IF, ADCY4, LPCAT4, ITFG1, WDHD1, ANTXR2, ATP6V1C2, PPP1R1B, MFSD1, SERPINE1, CTSK, NDUFA13, LIPA, ANLN, LPAR1, ADAM9, SCN7A, TNMD, PCDH9, ANTXR1, CFAP126, ADRB1, GCAT, SCRG1, SMCR8, PTPRJ, FMOD, CENPN, SLC35F1, CXCR4, NRIP2, ZNF404, ABCA7, AZIN1, CFH, GASK1B, TSPEAR, USP16, BTG2, ALOX15B, ECT2L, XPR1, CHKB, SPTBN5, CP, TRAM1, TFEC, PYROXD1, RAB5B, B4GALNT3, ANGPTL1, ZNF251, HOXD8, ABHD5, ZNF534, KIF3C, MYO1D, RECQL, PKP1, PCSK4, F2RL2, PLIN1, CEBPZ, STAC2, TIMP4, RAB23, FOS, ACADM, PIDD1, DUSP1, FKBP5, RHBDL1, SPIRE1, SBK3, RPAP3, NOTUM, GRIN3A, KIF2A, SNX22, PET100, ABCG2, GDF6, DBNDD1, LMOD2, ZNF341, CSNK1A1, CHRDL1, ADAMTS7, ANKRD1, RFX8, ZNF770, AARSD1, CCDC183, GPT, LNX1, RAB8B, GNMT, LNPEP, OSBPL1A, MME, CLCN2, UFSP2, BAIAP2, GPC3, FGF11, MAMDC4, EGFR, PCDHB13, DNMT3B, ADAM11, PZP, KIF25, ARHGAP24, KCNA4, FPR1, TP53TG5, RRM2, GNG12, SEMA6A, SHCBP1, ELFN1, ITGBL1, COLEC12, SFRP4, TFRC, FGL2, NAALADL2, CISH, SDC2, PCSK6, PDGFRL, LAMA2, UST, MRPL33, KIF11, DDX21, PGAM1, PID1, PRRG3, RNF122, CXCL9, USP46, SARS2, ARHGEF25, KLHL34, MMP15, SERPINF1, YIPF5, MZT2A, CCT4, PRRG4, GPR34, LANCL3, PITX3, RDX, CDO1, COL11A2, RPGR, LCA5, ST6GALNAC3, UCHL1, HSPA8, COL8A1, BRF2, IGFBP3, SGCE, SULF1, DEK, RPS12, ADIPOQ, VEGFC, TOGARAM2, SEC23B, GPC2, LYZ, MMP2, SBK1, ZNF281, RNASE6, BNIP3, C8orf88, KCNT2, PRKAR1A, HSD17B11, CTSS, PCDHB15, TRIM44, PAIP1, CCNDBP1, TESC, THBS4, PRKAB2, ZDHHC2, C8G, TMCC3, FZD8, ECM2, SLC6A16, FBN1, SLAMF6, TBXAS1, CHURC1, PGK1, CREB3L1, DPT, GAMT, HCFC1R1, VIT, CCDC80, WDR97, RNF208, CDH24, CA14, PTGDS, PPP1R13L, BLTP3B, KLF9, FBXW11, ZNF264, DCPH1, E2F8, PRMT5, ZWINT, SULT1C2, ADGRG6, ATP10A, HLA-DRB5, OGFRL1, PLIN2, TMED5, PDCD10, SH2B2, CPM, MIS18BP1, SEPTIN11, EPN3, LRRCC1, AGTR1, WIPI1, HNRNPLL, RCN2, CAVIN4, MOB1A, ART5, CA3, MYH7B, ACSM5, BMP2, REC114, LARP4B, CPTP, AKAP12, ZBTB16, CRISPLD1, CDH4, KRTAP5-1, PTN, MGP, ALOX5AP, IRAK3, PTPN14, CHMP5, KMT5C, CYP4F12, BMAL1, NCR3LG1, SLC46A1, DLG1, MAMDC2, TCP11L1, IL33R, TMEM192, AKR1C1, ITM2A, SELENOP, MYL12A, SMG8, SCNN1D, FN1, CES1, PANK1, IP6K3, PTPN11, RSRC1, PENK, PLBD1, GPATCH4, MNS1, EXD3, PRDM15, PLXDC2, COL14A1, INAFM2, LEPR, ANKRD18A, DLGAP1, CLSTN2, BCL11A, CIROZ, ESF1, LRRC73, TBX15, CLMP, CSRP3, SEMA5B, CYP4V2, ANGPTL5, AMY2B, SLC25A48, CLIC5, BZW1, GRM6, CLEC2D, YEATS4, PYGM, EMB, CDK4, GGT1, KIF22, BBS12, DNAJC24, ATRNL1, PRPF18, ZNF486, REEP2, HAT1, RAP1GAP, SLITRK4, GSN, NPPB, ABTB2, CDC5L, SYT11, SMAP1, RRM1, SLC7A8, MMGT1, IRF8, SCAPER, APPL2, PSMA6, KIF23, LIN7A, STEEP1, DNA2, CEL, TM7SF3, GCC2, UGP2, COL5A2, CARMIL1, PWWP3B, VSTM4, ABCC5, TNNI3K, TMTC1, KIF5C, TRMT61B, PDK4, AKT3, GXYLT2, HSD17B3, AOX1, CLEC4E, PAPSS2, GOLGA8A, MAP2, BECN1, RRAS2, CTSO, COL3A1, FBN2, GLI4, CRACR2B, TSPAN8, TOP2A, NPIPB5, ANXA5, MMADHC, C3AR1, ISYNA1, CNTNAP1, FLT4, CNTFR, GPN3, LRRC17, F2R, MAN1C1, SGO2, CDC37L1, CARNS1, ATL1, OTULINL, WFDC1, COL27A1, CREG1, IL17RB, SRFBP1, GBE1, EIF3A, PRELID2, TRMT9B, FN3K, TASP1, ECRG4, SAMHD1, MUC3A, NEK7, SKAP2, STAG1, DNAJB4, ASPSCR1, KCNE3, PLEKHA7, FAM237A, SLC19A3, VCL, B3GALNT2, FILIP1L, GRAMD1A, ROBO3, MGST1, TMEM123, HBP1, PPEF1, GNB4, IL7R, HPCAL4, ITGA4, KRT7, TDRD10, KCNT1, GIPR, EVI2A, LBH, MS4A4A, ADCK5, XYLT1, TBC1D19, MOXD1, ETV1, MROH5, JAK1, SMTN, SLC25A5, SUCLA2, SSBP3, OSGIN2, MADCAM1, TTC9, SACK1D, YWHAQ, ADGRG2, CD163, SPINK1, SHISA3, ETV5, MMP24, KCNIP2, GOLGA8B, MMRN1, UBA7, DYM, SEZ6L, CRADD, QRICH2, NXT2, RAB31, DDX6, LUM, SYNPO2, KIFC2, SLC9C1, IGF1, FAM186A, AGAP6, CYRIA, IDH3A, WASHC5, MZF1, TMEM45A, SNCA, PIK3R1, NME3, HSPA1A, TBC1D14, OGN, ADO, LCNL1, EPHB1, FITM1, DNAH17, DOCK11, PIK3IP1, CNTNAP2, PIK3CA, TUT1, PJA1, TMC4, PCDHGC5, PTPN1, FAM161A, EEF1A1, BMX, EMP1, MOV10, NEXN, TGFBR2, CRY1, PAM16, GABBR2, CCDC6, MIGA1, GPC6, ASB10, SH3BGRL2, GARIN1A, MYADML2, ZNF570, ROBO4, HDX, EVI2B, OAT, MAOA, UNC80, ITGAV, ROCK1, CCNG2, FCF1, GALNT15, SLC2A4RG, SAP30, MTA1, NGRN, TSC22D3, VANGL2, GNL3L, KTN1, GPR183, OXCT1, GPR35, NTRK1, OXR1, GZMK, JAK2, COMMD8, TMEM74B, SGMS2, ITGB1, SREBF1, KPNA3, BRINP2, VSIG4, QPCT, HCN3, ADCK1, CACNB2, MAMLD1, TFDP2, TXNRD1, EIF3E, IL1R2, MTPN, CCT2, HS3ST1, RAB3A, FIBIN, CRHR2, NOXA1, ETNK2, PIAS1, SCGB1D2, ASB9, PDLIM3, GRAMD4, CTNNA3, CIMAP1B, NLRC5, PAXX, ECH1, SRPX2, TMEM43, FNDC1, TMEM151B, ARHGEF15, TMEM255B, COL25A1, FGF18, RCOR2, MTHFR, RPP21, IL15, SFT2D2, LRRC10, FAM124A, G0S2, HS3ST2, PLA2G4A, UBE2Q2, ZNF28, CYBRD1, IPO11, GDPD3, COPS4, CDS1, GLRB, MR1, C19orf18, C7, ATP1B2, XRCC4, CTXND1, DYNC1I1, SAMD10, CCN2, ZBTB12, SMTNL2, HSPH1, GOLGA4, TMT1A, BTBD1, CDKN1A, TNFRSF25, CALU, CCM2L, IQGAP2, AKTIP, FOXO1, RORA, CPNE5, DIXDC1, SGTB, MYOZ2, SH2D3C, P4HA1, CTHRC1, CCDC74A, ATG16L2, SH3RF2, ASIC3, ALDH1L2, MARCHF11, MLYCD, REPS2, PRSS23, FTO, RASGRP2, ENAH, DUOX2, SH3BP5, BCL2L1, MIB2, IRX3, MYL5, CIP2A, CNR1, BEND6, CLIC4, CDV3, SH3TC2, CILP, KIF20B, CHST3, SYN2, TACC1, TRIM7, NPR3, YBX2, MFSD2A, DAPK1, LOX, TMEM97, SNPH, PDXP, ADGRL3, TM2D1, GPS2, GFM2, VSTM2L, COXFA4L2, LRRC75B, RAB5C, FHL5, TMX1, SPARCL1, PDE3B, RAD21, SLC16A12, BMP6, PTCH2, M6PR, DCN, RBM6, ZNG1B, EDN2, DTX3, APOB, TRIM45, PPP1R16A, CAPZA2, SRXN1

Column: 395_2020_784_MOESM2_ESM.xlsx-C_vs_tHF-gene_name
Caption: Supplementary file8 (XLSX 388 kb)
Genes (825): PGK1, FBXW11, CRADD, PRLR, PDLIM3, BCL2, MROH5, IDH3A, MMP2, MS4A4A, CDH24, GNG12, SRPX2, GPC2, WASHC5, KCNIP2, NTRK1, PWWP3B, SMTNL2, FOXO1, MFSD2A, CDKN1A, ANXA5, KCNT1, CPTP, FGF18, ALKAL2, MOB1A, GOLGA8B, COL27A1, AKTIP, MAMDC2, PRPF18, EVI2A, PGGHG, PITX3, YJEFN3, KIF22, ADCY4, KCNT2, SCRG1, RNF208, SLU7, GAMT, PROS1, CHST3, FMN1, RAP2A, TUT1, TMEM255B, RPGR, CCNG2, MARCHF11, SBK1, DCPH1, HSD17B3, COL14A1, REC114, SNX22, PIK3R1, CPT2, MYL12A, CSNK1A1, KRTAP5-1, NTHL1, PIAS1, HNRNPLL, TRAM1, SACK1D, TXNRD1, TMEM151B, ZNF341, ENAH, TDRD10, GPN3, TMEM74B, SRFBP1, ABCA7, SYT11, KIF5C, AKR1C1, RECQL, TRIM45, ASIC3, SGCE, LAMA2, RAB23, ABCG2, GPR34, TACC1, LNX1, MIS18BP1, GARIN1A, CILP, CYBRD1, DBNDD1, IQGAP2, MAMLD1, LYZ, TBX15, FPR1, KRABD1, ABTB2, ATP10A, PENK, FNDC1, CCL4, MRPL33, TGFBR2, BLTP3B, ABHD5, BAIAP2, CDO1, TIMP4, DOCK6, GLI4, TXNDC5, DNAJC24, YEATS4, CAPZA2, PTCH2, COL25A1, QRICH2, MTA1, KRT7, RAD51AP1, LRRC10, HBP1, VEGFC, NEK7, ANTXR2, AARSD1, SULT1C2, MT-ATP8, ALOX15B, CEBPZ, F2R, CALU, MR1, GPC6, VGLL3, KIF3C, SLC7A8, ATP6V1C2, CPM, ADAM11, CFH, HCFC1R1, HPCAL4, ZNF281, NOTUM, ZNF570, FGF11, CFAP126, TNMD, PDK4, NPTX2, CXCL9, PLIN1, SLC2A4RG, SGO2, PGAM1, TMEM192, TLL2, LNPEP, MZF1, COL11A2, BMP6, FZD8, SEMA5B, CDH4, ANLN, VPS9D1, HLX, OSGIN2, ROCK1, ROBO3, RASGRP2, KLKB1, CNTNAP1, SERPINE1, LRRC73, FLT4, APPL2, TRIM44, GNMT, ALOX5AP, OXCT1, ETNK2, MMP24, GSN, NDUFA13, ZNF770, CHRD, TMEM97, ZNF486, COL5A2, MMGT1, COXFA4L2, RAP1GAP, PYGM, ETV6, PAM16, MYL5, DIXDC1, ZNF534, SNCA, EIF3A, KIF2A, NXT2, GNB4, VSTM2L, SH2D3C, TMEM43, GABBR2, PRKAB2, MIB2, WDHD1, GLRB, CYP4F12, CCDC80, CLCN2, MAP2, PDXP, GCAT, MMRN1, SPTBN5, IGF1, DDR2, ETNPPL, DDX60, ZNG1B, M6PR, TMTC1, PAXX, SHISA3, CHMP5, COMMD8, TRMT61B, CLIC5, AOX1, GXYLT2, CDC37L1, TFRC, CENPN, TCN2, INSRR, NOMO2, RBM6, ASB10, OAT, CHURC1, FOXO3, BCL2L1, SGMS2, ITFG1, AKT3, MT-ND6, RRM2, FAM124A, TM7SF3, KLHL34, SH2B2, IL1R2, ART5, MNS1, ADGRG6, CNTFR, MUC20, MT-ND1, FOS, ATL1, AGTR1, CD69, HS3ST2, MATN3, WARS2, CEL, PRSS23, CP, ESF1, HCN3, UBA7, YWHAQ, ETV1, G0S2, SEC23B, ALDH1L2, HSPA1A, TXNIP, PYROXD1, KIF11, SLC9C1, MAGIX, CHAC1, SUCLA2, WFDC1, L2HGDH, PDGFRL, ACSM5, PIDD1, RSRC1, PIK3IP1, ADCK1, PTN, RELL1, SPON1, FAM161A, MYO1D, GIPR, DNA2, SKAP2, ODC1, SLC19A3, LIN7A, NOXA1, DUOX2, SSBP3, COL8A1, HNMT, ATRNL1, VANGL2, PANK1, STK17B, GOLGA8A, UBE2Q2, SERINC1, KIFC2, GFM2, LANCL3, PJA1, CRACR2B, MTPN, IP6K3, NGRN, TOGARAM2, DLG1, EVI2B, ZNF404, TMEM45A, MT-ATP6, PDGFRA, CISH, ECRG4, ZNF264, IRF8, RAB31, CYB5R4, PRDM15, FILIP1L, MT-CYB, TMEM132C, PRMT5, SRGN, KIF23, PLIN2, TNNI3K, PIK3R6, BCL11A, F2RL2, LBH, PLXDC2, NAALADL2, TMX1, RPS12, CHKB, CREB3L1, SCN7A, ECT2L, FSIP1, GPX8, BTBD1, BEND6, ITGA4, ZNF699, MGST1, ROBO4, HDX, CYP4V2, EPN3, CCT4, MTHFR, CES1, REEP2, PPP1R1B, UCHL1, FNBP4, GRAMD4, TP53TG5, SEPTIN11, SYN2, GRIN3A, TBC1D14, KIFAP3, BRF2, TUBA3C, ADGRL3, ATG16L2, PDIA6, CRISPLD1, KCNB1, GRAMD1A, ASPSCR1, GPR35, LIPA, MGP, UST, FMOD, FBN2, SREBF1, LUM, EPB41L3, KIF25, MAMDC4, FAM186A, DNAH17, AZIN1, UFSP2, FBN1, GPATCH4, E2F8, DCN, NPPA, VSIG4, OSBPL1A, VCL, CREG1, SAP30, ETV5, RDX, CNTNAP2, PAIP1, SLC16A12, GRAP2, WNK3, PTPRJ, KCNA4, MT-ND4, DNAJB4, GPR183, VSTM4, DNMT3B, TCP11L1, TRIM7, NEXN, B4GALNT3, CD163, CSRP3, CLEC4E, LRRC17, ATP1B2, PRRG3, B3GALNT2, OGN, PPEF1, SCGB1D2, MYOZ2, ISYNA1, RNF122, DEK, APOB, PRSS50, CLIC4, IPO11, ZDHHC2, PAK6, LCA5, BUB1, CDV3, DLGAP1, SSPN, CTNNA3, ABCC5, FKBP5, MADCAM1, FHL5, CYRIA, C6orf136, CXCR4, NLRC5, RAB3A, SLC35F1, RORA, IL17RB, PDE3B, PTPN14, BNIPL, RRM1, ITGB1, VTN, ANTXR1, EEF1A1, ADIPOQ, GPC3, SMAP1, SLC4A7, KPNA3, GDPD3, SCNN1D, MMP28, NRIP2, ECH1, TM2D1, CRY1, TMT1A, ANKRD18A, CCT2, MMP15, CDS1, SDC2, SH3RF2, HNRNPR, SSUH2, NPIPB5, P4HA1, HAT1, RCOR2, HMGN4, GPT, CTSO, SOCS7, TSPEAR, NCR3LG1, CA3, CLEC2D, JAK2, RAB5IF, C19orf18, LPCAT4, FTO, RCN2, OXR1, TTC9, LRRCC1, NPR3, CCDC28B, KTN1, MOV10, SPIRE1, BNIP3, MAOA, OTULINL, SVEP1, PCDHGC5, YBX2, SHCBP1, BRINP2, TNFRSF25, TFEC, PRELID2, CIMAP1B, AZI2, RND3, EMB, CDK4, BCHE, GCC2, SPARCL1, MFAP5, PRKAR1A, IL7R, SLC6A16, BMAL1, PID1, SMOC2, TIMP3, DDTL, GPS2, ASB9, DDX21, YIPF5, CCDC74A, XRCC4, PLBD1, SFT2D2, ARHGAP24, SLITRK4, LCNL1, ADO, LMOD2, DPT, OMD, EPHB1, HSPA8, MMADHC, EDN2, PCDH9, PPP1R16A, STEEP1, GGT1, PET100, PTGDS, STAC2, C8G, PZP, TESC, LARP4B, ZNF28, CLASRP, FN1, AGAP6, KCNE3, FN3K, RAD21, PLEKHA7, PPP1R13L, OGFRL1, HSPH1, TBC1D19, KMT5C, CCDC6, CTHRC1, COLEC12, NME3, CCL3, IRAK3, TMCC3, RAB5C, DYM, TASP1, EXD3, SEMA6A, GAS1, PIK3CA, CCBE1, TSPAN8, SEZ6L, ACE, ARL6IP1, GDF6, DUSP1, DTX3, CIP2A, CLMP, POSTN, PTPN1, PCSK6, FITM1, MIGA1, VIT, RPP21, ARHGEF15, RAB8B, RFX8, QPCT, CHRDL1, BZW1, ZWINT, GALNT15, XPR1, USP16, DOCK11, MT-ND4L, ADRB1, PCDHB15, CPNE5, PTPN11, TYRP1, SRXN1, ADGRG2, PCSK4, MFSD1, ADAMTS7, TMC4, HSF4, FCF1, IL33R, SCAPER, RNF207, SELENOP, LPAR1, MLYCD, PSMA6, LRRC75B, PCDHB13, PLA2G4A, BMP2, C3AR1, MUC3A, SERPINF1, SH3TC2, SH3BGRL2, DAPK1, FIBIN, PAPSS2, MOXD1, TRMT9B, CLSTN2, COX6A2, CCDC183, MME, REPS2, PRRG4, COL3A1, FGL2, BTG2, GDF10, RNASE6, SYNPO2, JAK1, ITM2A, ITGBL1, KIF20B, NPPB, LOX, CACNB2, MYADML2, GZMK, MT-CO1, HMBOX1, RAB5B, EGFR, LEPR, SBK3, ST6GALNAC3, MAPRE2, IL15, CCNDBP1, SESN3, CNR1, SMTN, CA14, EVC2, THBS4, CIROZ, ANGPTL5, ARHGEF25, TBXAS1, HSD17B11, SMG8, CCN2, FTH1, DUSP16, P3H2, TFDP2, CTSK, ANKRD1, PKP1, BBS12, SMCR8, ZBTB12, EMP1, TMED5, ACADM, MAN1C1, HOXD8, RHBDL1, IGSF10, SNPH, SAMHD1, EIF3E, SLC25A48, BECN1, CAVIN4, CARMIL1, TMEM123, AKAP12, COPS4, SPINK1, BMX, CDC5L, ANGPTL1, CTSS, IGFBP3, SGSM1, SULF1, FNDC3B, MT-ND2, MYOT, SH3BP5, TDRD9, SLC25A5, GNL3L, VAMP7, DDX6, AMY2B, MYH7B, DYNC1I1, IRX3, DSEL, XYLT1, CARNS1, SLAMF6, HLA-DRB5, CRIM1, SGTB, SCO1, PDCD10, INAFM2, GASK1B, ITGAV, SAMD10, UNC80, SLC46A1, SFRP4, C7, CITED2, UGP2, WDR97, SARS2, GRM6, STAG1, RPAP3, ECM2, CRHR2, MZT2A, ZBTB16, GBE1, TOP2A, KLF9, TSC22D3, HS3ST1, ZNF251, MT-ND3, WIPI1, USP46, CCM2L, RRAS2, CRYBG3, ADAM9, GOLGA4, MAB21L1, ADCK5, ELFN1, INPP5E
